Paper: PMC11558890
Gene lists read by software from the paper's tables and supplementary files (Rummagene). Names were converted to human gene symbols, whatever the organism studied; row order is not kept.

Column: 11658_2024_649_MOESM1_ESM.docx-2-Antibody
Genes (9): WTAP, RIPK3, GAPDH, METTL3, RIPK1, FTO, METTL14, ALKBH5, YTHDF2
